Paper: PMC7829348
Gene lists read by software from the paper's tables and supplementary files (Rummagene). Names were converted to human gene symbols, whatever the organism studied; row order is not kept.

Column: fimmu-11-594150.nxml--TLR
Caption: the immune response (11). Each TLR recognizes specific microbial components derived from pathogens ( **Table 1**)  Examples of pattern recognition receptors (PRRs) and their specific pathogen-associated molecular patters (PAMPs)TLR1/TLR2TLR2TLR2/TLR6TLR3TLR4TLR5TLR7/8TLR9TLR11
Genes (5): TLR9, TLR2, TLR3, TLR5, TLR4
